Paper: PMC11381455
Gene lists read by software from the paper's tables and supplementary files (Rummagene). Names were converted to human gene symbols, whatever the organism studied; row order is not kept.

Column: mmc2.xlsx-EnsiFruitDatabase_Citrus-Study
Genes (10): CRIM1, FAU, RPS15, RPS16, RPS17, RPS18, RPS23, RPS25, RPS26, VPS41
